Source: Rummagene, which extracts columns of genes from supplementary tables. Genes are given as human symbols even where the study used another organism, and not in the table's order.

Genes (2413): A2M AAGAB AAR2 AARS1 AARS2 AASDHPPT ABCE1 ABCF3 ABHD10 ABHD12 ABHD16A ABHD17B ABHD6 ABLIM1 ABLIM3 ABR ABRAXAS2 ABTB2 ACACA ACAD8 ACAD9 ACADM ACADSB ACADVL ACAP2 ACAT2 ACBD3 ACLY ACOT7 ACOT8 ACOT9 ACP1 ACSL1 ACSL3 ACSL4 ACTA2 ACTL6B ACTN1 ACTN4 ACTR10 ACTR1B ACTR2 ACTR3 ACTR3B ADAR ADD1 ADD2 ADD3 ADGRL1 AEBP1 AFAP1 AFDN AFG2A AFG2B AGAP1 AGAP2 AGGF1 AGO2 AGO3 AGPAT1 AGPAT4 AGPS AGTPBP1 AHNAK AHSA1 AIMP1 AIMP2 AIP AK5 AK6 AKAP10 AKAP8 AKAP8L AKR1C2 AKTIP ALCAM ALDH18A1 ALDH1A3 ALDH1B1 ALDH1L2 ALDH3A2 ALDH9A1 ALDOA ALG5 ALS2 AMBRA1 AMPD2 AMPH ANAPC1 ANAPC5 ANK1 ANK2 ANK3 ANKFY1 ANKIB1 ANKRD13D ANKRD17 ANKRD28 ANKRD44 ANKRD46 ANKRD50 ANKRD52 ANKS1A ANXA2 ANXA7 AP1B1 AP1G1 AP1M1 AP1S1 AP2A1 AP2A2 AP2B1 AP2M1 AP2S1 AP3B1 AP3B2 AP3D1 AP3M1 AP3S1 AP3S2 AP5S1 APAF1 APBA1 APBA2 APC APLP1 APLP2 APMAP APOA1 APOC3 APOD APOE APOL2 APP APPL1 APPL2 APRT ARB2A ARCN1 ARF1 ARF4 ARF6 ARFGAP1 ARFGEF1 ARFGEF2 ARFGEF3 ARFIP1 ARFIP2 ARHGAP1 ARHGAP12 ARHGAP23 ARHGAP35 ARHGAP39 ARHGAP5 ARHGEF11 ARHGEF12 ARHGEF17 ARHGEF7 ARID1A ARID1B ARL1 ARL2 ARL4C ARL5B ARL6IP1 ARL6IP5 ARL8A ARL8B ARMC8 ARMC9 ARMCX3 ARMH3 ARPC1A ARPC1B ARPC2 ARPC4 ARPC5 ARPC5L ARSG ASCC2 ASCC3 ASL ASMTL ASNS ASPSCR1 ATAT1 ATCAY ATG2A ATG2B ATG7 ATL3 ATM ATP13A1 ATP1A1 ATP1B3 ATP2A2 ATP2B1 ATP2B4 ATP2C1 ATP5F1A ATP5F1C ATP5PO ATP6AP2 ATP6V0A1 ATP6V1C1 ATP6V1D ATP6V1E1 ATP6V1F ATP6V1G1 ATP6V1G2 ATP6V1H ATP8A1 ATP9A ATPAF2 ATXN10 ATXN2 ATXN2L AUH BABAM1 BABAM2 BACC1 BAG2 BAG6 BAIAP3 BAX BBS2 BBS7 BBS9 BCAP31 BCAR1 BCAS2 BCAS3 BCKDK BCL2L1 BCL2L2 BCR BEGAIN BICD2 BIN1 BIRC2 BIRC6 BLMH BLOC1S2 BLTP3A BLTP3B BMERB1 BORCS5 BORCS7 BPNT2 BRAF BRAT1 BRCC3 BSCL2 BSG BTAF1 BZW2 C17orf75 C18orf32 C1QBP C1QTNF3 C1QTNF4 C1orf50 C2CD5 C9orf72 CAB39 CACNA2D1 CACNB3 CACYBP CAD CADPS CALB1 CALB2 CALU CALY CAMK1 CAMK1D CAMK2A CAMK2B CAMK2D CAMK2G CAMKV CAMLG CAMSAP1 CAMSAP2 CAMSAP3 CAND1 CAND2 CANX CAP2 CAPN1 CAPN2 CAPRIN1 CAPZA2 CAPZB CARMIL3 CARS1 CASK CASTOR2 CAT CCAR2 CCDC184 CCDC22 CCDC32 CCDC6 CCDC88A CCM2 CCNY CCT6A CCZ1B CD200 CD63 CD81 CDC16 CDC27 CDC37 CDC37L1 CDC42 CDC42BPA CDC42BPB CDH2 CDIPT CDK5 CDK7 CDK9 CDS2 CELF3 CELF4 CELF6 CEND1 CEP170 CEP170B CERS1 CERT1 CFAP20 CFL1 CHD3 CHD4 CHD8 CHERP CHGB CHKB CHMP6 CHP1 CHUK CIAO2A CIAO2B CIRBP CISD2 CKAP5 CKB CLASP1 CLASP2 CLCN6 CLEC16A CLIC1 CLIC4 CLINT1 CLIP2 CLNS1A CLPTM1 CLPTM1L CLPX CLSTN1 CLSTN3 CLTA CLTB CLUH CLVS1 CLVS2 CMAS CMBL CMIP CNDP2 CNKSR2 CNN2 CNN3 CNOT1 CNOT10 CNOT11 CNOT12 CNOT3 CNOT7 CNOT9 CNP CNTN1 CNTNAP1 COA3 COG1 COG2 COG3 COG4 COG5 COG6 COG7 COG8 COL12A1 COL14A1 COL1A1 COL5A1 COL6A3 COL8A1 COL8A2 COMMD2 COMMD5 COMMD6 COMMD7 COMT COPA COPB1 COPB2 COPE COPG1 COPG2 COPS2 COPS3 COPS4 COPS5 COPS6 COPS7A COPS7B COPS8 COPZ1 COPZ2 COQ9 CORO1C CORO7 COX5A COX5B CPD CPEB2 CPEB4 CPOX CPSF1 CPSF2 CPSF4 CPT1C CPT2 CPVL CPXM1 CRAT CRBN CRKL CRTAP CRYAB CRYZL1 CS CSDE1 CSE1L CSNK1A1 CSNK1E CSNK2A1 CSNK2A2 CSNK2B CSTF1 CSTF3 CTBP1 CTBP2 CTIF CTNNA1 CTNNB1 CTNNBL1 CTNND1 CTNND2 CTSA CTSB CTSC CTSD CTTN CUL1 CUL2 CUL4A CUL4B CUL5 CUL7 CXADR CYB5A CYB5B CYB5R1 CYB5R3 CYBC1 CYFIP1 CYLD CYP51A1 CYRIA DAB2IP DACT3 DAD1 DAGLB DAP3 DAPK1 DAZAP1 DBN1 DCAF16 DCAF7 DCAF8 DCAKD DCHS1 DCLK2 DCP1A DCP1B DCTN1 DCTN5 DCTN6 DCTPP1 DCUN1D5 DCX DCXR DDHD1 DDHD2 DDOST DDRGK1 DDX1 DDX17 DDX20 DDX21 DDX23 DDX3X DDX3Y DDX5 DDX6 DEGS1 DENND4A DENND4B DERA DERL1 DESI1 DGKZ DHCR24 DHRS4 DHRS7 DHRS7B DHTKD1 DHX15 DHX16 DHX32 DHX36 DHX38 DHX57 DHX9 DICER1 DIP2B DIP2C DIRAS1 DLD DLG1 DLG3 DLG4 DLK1 DMAC2L DMXL1 DMXL2 DNAAF5 DNAAF9 DNAH5 DNAJA1 DNAJA2 DNAJA3 DNAJA4 DNAJB2 DNAJB6 DNAJC10 DNAJC12 DNAJC13 DNAJC5 DNAJC6 DNM1 DNM1L DNM2 DNM3 DOCK11 DOCK3 DOCK4 DOCK6 DOCK7 DOP1B DPCD DPH5 DPM1 DPP8 DPP9 DR1 DST DSTN DSTYK DTNA DUSP23 DVL2 DVL3 DYM DYNC1LI2 DYNC2H1 DYNLL1 DYNLT2B DYRK1A DZIP3 EARS2 EBP ECHDC1 ECHS1 ECPAS EDC4 EDEM3 EDIL3 EDRF1 EEF1A1 EEF1A2 EEF1D EEF1G EEF2 EFTUD2 EIF2AK4 EIF2B1 EIF2B2 EIF2B3 EIF2B5 EIF3B EIF3C EIF3D EIF3E EIF3G EIF3H EIF3I EIF3J EIF4A1 EIF4B EIF4E2 EIF4G1 EIF4G2 EIF4G3 EIF5A EIF5B EIF6 ELAVL1 ELAVL3 ELMO1 ELMO2 ELMOD2 ELOB ELOVL5 ELP1 ELP2 ELP3 ELP6 EMC1 EMC10 EMC2 EMC7 EMC8 EMD EML1 EML2 EML4 ENDOD1 ENGASE ENO2 EPDR1 EPG5 EPHB2 EPHX1 EPM2AIP1 EPN1 EPS15 EPS15L1 EPS8 ERAP1 ERC1 ERCC2 ERG28 ERGIC1 ERI3 ERP29 ERP44 ESYT1 ESYT2 ETF1 ETHE1 ETNK1 EVI5L EWSR1 EXOC1 EXOC2 EXOC3 EXOC4 EXOC5 EXOC6 EXOC6B EXOC7 EXOC8 EXOSC1 EXOSC2 EXOSC4 EXOSC5 EXOSC6 EXOSC8 EYA3 FAAP100 FADS2 FAF1 FAF2 FAM114A2 FAM120A FAM120B FAM120C FAM169A FAM177A1 FAM3C FAM91A1 FAP FARP1 FARS2 FARSB FASTKD4 FASTKD5 FAT1 FAT3 FBL FBLL1 FBLN1 FBLN2 FBN2 FBXL16 FBXO2 FBXO21 FBXO30 FBXO38 FBXO44 FBXW8 FCHSD1 FCHSD2 FCSK FDFT1 FECH FERMT2 FGD1 FHIP1B FHIP2A FHIP2B FIBIN FIG4 FIP1L1 FIS1 FKBP10 FKBP5 FKBP8 FKBP9 FLAD1 FLII FLNA FLNB FLNC FMNL2 FMNL3 FMOD FMR1 FN1 FN3K FN3KRP FNBP1L FOCAD FOXJ3 FRMD4A FRY FRYL FTSJ1 FUBP1 FUBP3 FUCA1 FUS FXR1 FXR2 FXYD6 FYCO1 GAA GAK GALC GANAB GAP43 GAPVD1 GART GATC GATD3 GBA2 GBF1 GCA GCDH GCN1 GDAP1 GDAP1L1 GDAP2 GDI1 GDPD1 GEMIN4 GEMIN5 GEMIN6 GET1 GET3 GET4 GFAP GFPT1 GGH GID8 GIGYF1 GIGYF2 GIT1 GLA GLG1 GLMN GLRX3 GLS GLUL GMDS GMIP GMPPA GMPPB GNAI1 GNAI2 GNAI3 GNAQ GNAS GNB2 GNB5 GNE GNL1 GNL3 GNPDA1 GNPDA2 GOLGA1 GOLPH3 GOLT1B GOSR1 GOSR2 GPN1 GPN2 GPN3 GPNMB GPRASP1 GPRASP2 GPSM1 GPX1 GPX4 GPX8 GRB2 GRIP1 GRIPAP1 GRK2 GSK3A GSN GSTA4 GSTK1 GSTM3 GTF2I GTF3C1 GTF3C3 GTPBP1 GUCY1A1 GUCY1A2 GUCY1B1 GUSB GYS1 H1-0 H1-2 H2AZ2 H2BC11 HACD3 HACE1 HADHA HADHB HARS2 HAT1 HAX1 HBS1L HDAC3 HDAC6 HDLBP HEATR3 HEATR5A HEATR5B HEATR6 HECTD1 HECTD3 HECTD4 HECW1 HECW2 HELZ HEMK2 HERC1 HERC4 HEXA HEXB HGH1 HGS HID1 HIF1AN HIP1 HIP1R HMGCL HNRNPA0 HNRNPA1 HNRNPA2B1 HNRNPA3 HNRNPAB HNRNPD HNRNPDL HNRNPF HNRNPH1 HNRNPH2 HNRNPH3 HNRNPK HNRNPL HNRNPLL HNRNPM HNRNPU HNRNPUL1 HNRNPUL2 HOOK2 HOOK3 HPCAL1 HPCAL4 HPRT1 HPS5 HPS6 HRAS HS2ST1 HSD17B10 HSD17B12 HSD17B4 HSD17B7 HSDL1 HSDL2 HSPA1A HSPA4 HSPA4L HSPA5 HSPB1 HSPB6 HSPH1 HTRA1 HTRA2 HTT HUWE1 HYOU1 IARS1 IARS2 IDH1 IDH2 IDH3A IDH3B IDS IFIT5 IFT122 IFT140 IFT172 IFT22 IFT25 IFT27 IFT74 IFT81 IGBP1 IGF2BP2 IGF2BP3 IGF2R IK IKBKG ILF3 ILK IMPACT IMPDH1 IMPDH2 INPP4A INPP5F INTS1 INTS4 INTS5 INTS7 IPO11 IPO13 IPO4 IPO5 IPO7 IPO8 IPO9 IQGAP1 IQGAP2 IQSEC1 IQSEC3 IRGQ IST1 ITCH ITFG1 ITGB1 ITGB1BP1 ITM2B ITM2C ITPA ITPKC ITSN1 IVD JMJD7 KALRN KANK2 KANK4 KAZN KBTBD2 KBTBD4 KBTBD6 KCTD12 KCTD2 KCTD21 KCTD5 KCTD6 KCTD7 KDM1A KDM3B KDSR KHDRBS1 KHSRP KIF13A KIF13B KIF1A KIF1B KIF21A KIF2A KIF5A KIF5B KIF5C KLC2 KLC4 KLHL22 KLHL26 KLHL41 KNTC1 KPNA4 KPTN KRAS KSR1 KTN1 L1CAM L2HGDH L3HYPDH LAMB1 LAMB2 LAMC1 LAMP1 LAMP2 LAMTOR1 LAMTOR2 LAMTOR4 LAMTOR5 LANCL1 LARP1 LARP4B LARP7 LARS1 LARS2 LASP1 LCLAT1 LDHA LDLR LGALS1 LGALS3 LGMN LIMK2 LIN7B LIN7C LIPA LLGL1 LMAN1 LMAN2 LMAN2L LMBRD2 LMNA LMO7 LMTK3 LNPEP LONP1 LONRF2 LPCAT1 LPGAT1 LPP LRBA LRCH2 LRCH3 LRP1 LRPPRC LRRC47 LRRC49 LRRFIP2 LRSAM1 LSAMP LSM12 LSM14B LSM2 LSM3 LSM4 LSM6 LSM8 LSS LTBP1 LTN1 LUC7L2 LUM LYPLA2 LYPLAL1 LYRM4 LYST M6PR MACF1 MADD MAGED1 MAGED2 MAGEE1 MAGI1 MAGI2 MAGI3 MALT1 MAN1A2 MAN1B1 MAN2B1 MAN2C1 MANBA MAP1A MAP1LC3A MAP1S MAP2 MAP2K1 MAP3K4 MAP3K7 MAP4 MAP4K3 MAP4K4 MAP6 MAP7D1 MAPK10 MAPK14 MAPK1IP1L MAPK3 MAPK8 MAPK8IP3 MAPK9 MAPRE1 MAPRE2 MAPRE3 MARCKS MAST1 MAT2B MATR3 MBLAC2 MCCC1 MCF2L MCM2 MCM3 MCM4 MCM6 MCM7 MCMBP MDN1 MED18 MED22 MED23 MED30 MEGF8 MEMO1 MEPCE MEST METTL9 MFAP4 MFGE8 MGP MICU1 MINDY3 MIOS MIPEP MKRN2 MLEC MLF2 MMAB MMP14 MMP2 MMS19 MOB1B MOB4 MOCS2 MOCS3 MON2 MPST MPZL1 MRAS MRC2 MROH1 MRPL23 MRPS10 MRPS11 MRPS15 MRPS17 MRPS18B MRPS2 MRPS22 MRPS23 MRPS24 MRPS25 MRPS26 MRPS27 MRPS28 MRPS33 MRPS34 MRPS35 MRPS5 MRPS6 MRPS7 MSH2 MSH6 MSI1 MSI2 MSTO1 MTA2 MTAP MTCL2 MTCL3 MTHFD1 MTHFR MTMR1 MTMR2 MTMR6 MTOR MTR MTREX MTURN MVB12B MVD MXRA7 MYCBP MYCBP2 MYH10 MYH9 MYL1 MYL12A MYL6 MYL6B MYO18A MYO1B MYO1C MYO1D MYO1E MYO5A MYO9A MYO9B MZT2B NAA35 NACA NACC1 NADSYN1 NAGA NAMPT NAP1L1 NAP1L5 NAPA NAPB NAPG NAPRT NARS2 NAV1 NAV3 NBAS NBEA NBEAL1 NCAM1 NCAM2 NCBP1 NCBP2 NCDN NCKAP1 NCKIPSD NCOR1 NCOR2 NCS1 NCSTN NDEL1 NDN NDRG4 NDUFA10 NDUFA5 NDUFA6 NDUFA8 NDUFAF3 NDUFAF4 NDUFAF7 NDUFS2 NDUFS3 NDUFV2 NECAB2 NECAP1 NEDD4L NEK9 NELFA NELFB NELL2 NEMF NEU1 NF1 NFKB1 NFKB2 NFS1 NFU1 NGEF NGLY1 NHLRC2 NHLRC3 NIPSNAP1 NIPSNAP2 NISCH NIT1 NKIRAS2 NLGN3 NME2 NNMT NOP56 NOP58 NOVA1 NPEPPS NPLOC4 NPM1 NQO2 NR2F2 NRAS NRP2 NRXN1 NSDHL NSF NSFL1C NSUN2 NT5DC3 NTPCR NUB1 NUBP2 NUBPL NUDC NUDCD3 NUDT1 NUDT16 NUDT16L1 NUDT21 NUDT5 NUMA1 NUP107 NUP133 NUP155 NUP160 NUP205 NUP214 NUP37 NUP85 NUP88 NUP93 NXF1 NXN OAT OBSL1 OCIAD1 OCRL OGA OGDH OGN OGT OLFML3 OPTN OSBPL11 OSBPL3 OSBPL6 OSBPL8 OSBPL9 OTUB1 P3H1 P3H3 P3H4 P4HA2 P4HB PAAF1 PACS1 PAFAH1B2 PAFAH1B3 PAK5 PALLD PAM PANK4 PARK7 PARN PARP14 PARP4 PARVA PASK PBDC1 PBXIP1 PC PCBP1 PCBP2 PCF11 PCID2 PCLO PCMT1 PCNA PCSK1 PCYOX1 PCYT1A PCYT2 PDCD10 PDCD2L PDCD6 PDCD6IP PDCL3 PDE10A PDE1B PDE4B PDE6D PDIA6 PDK1 PDK2 PDP1 PDPR PDXDC1 PDZD11 PDZRN3 PEBP1 PEF1 PEG10 PELO PEPD PEX1 PEX11B PEX5 PFAS PFDN1 PFDN2 PFDN4 PFDN5 PFN1 PGAP1 PGAP4 PGD PGM2L1 PGRMC2 PHAX PHB1 PHGDH PHKA2 PHKB PHKG2 PHLDB1 PI4K2A PI4KA PICALM PICK1 PIGK PIK3C2B PIK3C3 PIK3CA PIK3CD PIK3R1 PIK3R2 PIK3R4 PIKFYVE PIN1 PIP4P1 PIP4P2 PIP5K1C PITHD1 PITPNA PITPNC1 PITPNM1 PITPNM3 PJA1 PJA2 PKM PLAA PLBD2 PLCD4 PLCG1 PLCL1 PLD3 PLEC PLEKHA5 PLEKHM2 PLIN3 PLOD1 PLOD2 PLOD3 PLPBP PLXNA4 PLXNC1 PML PMPCB PMVK PNMA2 PNPLA4 PNPLA6 PODXL2 POFUT2 POGLUT3 POLDIP2 POLR1A POLR2A POLR2B POLR2C POLR2D POLR2E POLR2G POLR2H POLR2I POLR2J POLR2L POMGNT2 POMP PON2 POP1 POP4 POP7 POR POSTN PPA1 PPFIA1 PPFIA3 PPIA PPIB PPIE PPIH PPIP5K2 PPM1A PPOX PPP1CA PPP1R21 PPP1R3F PPP1R9B PPP2CB PPP2R2C PPP2R2D PPP2R5D PPP2R5E PPP3CA PPP3CC PPP3R1 PPP4C PPP4R1 PPP4R3A PPP4R3B PPP5C PPP6C PPP6R1 PPP6R2 PPP6R3 PPT1 PPT2 PPTC7 PRAF2 PRCC PRDX3 PRDX5 PRDX6 PREB PREPL PRICKLE2 PRKAB1 PRKAB2 PRKACA PRKACB PRKAG1 PRKAG2 PRKAR1A PRKAR2A PRKAR2B PRKCI PRKCSH PRKD2 PRKG1 PRKRA PRMT1 PRMT2 PRMT5 PRMT6 PRMT7 PRMT9 PRNP PRPF3 PRPF39 PRPF6 PRPF8 PRPSAP1 PRPSAP2 PRRC1 PRRC2B PRRC2C PRTFDC1 PRUNE2 PRXL2A PSD3 PSMA1 PSMA2 PSMA3 PSMA4 PSMA5 PSMA6 PSMA7 PSMB1 PSMB2 PSMB3 PSMB4 PSMB5 PSMB6 PSMB7 PSMC2 PSMC3 PSMC4 PSMC5 PSMC6 PSMD1 PSMD10 PSMD11 PSMD12 PSMD13 PSMD14 PSMD2 PSMD5 PSMD6 PSMD7 PSMD8 PSMD9 PSME1 PSME2 PSME3 PSME4 PSMF1 PSMG1 PSMG2 PSMG3 PTBP1 PTBP2 PTBP3 PTGES2 PTGIS PTGR3 PTK2 PTPN1 PTPN13 PTPN23 PTPN9 PTPRE PTPRF PTPRN PTPRS PTRH2 PTTG1IP PUM1 PUM2 PWP2 PXDN PYCR3 PYGL QPCT QRICH1 QTRT2 RAB10 RAB12 RAB15 RAB1A RAB1B RAB21 RAB23 RAB24 RAB27B RAB29 RAB2B RAB30 RAB31 RAB33A RAB33B RAB35 RAB39B RAB3B RAB3C RAB3D RAB3GAP1 RAB4A RAB4B RAB5A RAB5B RAB5C RAB6B RAB8A RAB8B RABEP1 RABGAP1 RABGAP1L RABGGTB RABL3 RAC3 RAD23A RAD23B RAE1 RAF1 RALB RALGAPA1 RALGAPB RALY RAMAC RANBP17 RANBP2 RANBP6 RANBP9 RANGAP1 RAP2A RAPGEF1 RAPGEF2 RAPGEF4 RAPH1 RARS1 RARS2 RBBP4 RBCK1 RBFOX2 RBM10 RBM12B RBM14 RBM17 RBM3 RBM38 RBM39 RBM4 RBM45 RBM4B RBM5 RBM6 RCAN1 RCN1 RCN3 RDH11 RDH13 RDH14 REEP1 REEP2 REEP5 REL RELA RELCH RELN RER1 RERE RETREG3 RFC2 RFC3 RFC5 RGMB RGPD3 RHOA RHOB RHOG RICTOR RIGI RILPL1 RIMBP2 RND2 RNF11 RNF123 RNF14 RNF20 RNF213 RNF216 RNF31 RNF40 RNGTT RNH1 RNMT ROGDI RPA1 RPA2 RPA3 RPAP1 RPAP3 RPL10 RPL10A RPL11 RPL13 RPL13A RPL15 RPL18A RPL19 RPL23 RPL23A RPL26 RPL27A RPL28 RPL3 RPL30 RPL31 RPL34 RPL35 RPL36 RPL4 RPL7 RPL7A RPN1 RPN2 RPP30 RPP38 RPS10 RPS11 RPS14 RPS15 RPS15A RPS17 RPS18 RPS19 RPS20 RPS23 RPS24 RPS25 RPS3A RPS4X RPS5 RPS6 RPS6KA3 RPS7 RPS8 RPS9 RPTOR RRAGA RRAGB RRAGC RRAS2 RRM1 RRM2B RRP12 RRP9 RSU1 RTCA RTCB RTL1 RTL8C RTN1 RTN3 RTN4 RTRAF RUFY1 RUFY2 RUNDC3A RUVBL1 RUVBL2 RWDD4 S100A10 S100A11 S100A4 S100B SACS SAE1 SAMD4B SAMHD1 SAR1A SAR1B SARS2 SART3 SBF1 SBF2 SCAMP1 SCAMP3 SCAMP4 SCAMP5 SCAPER SCARB2 SCCPDH SCD SCD5 SCFD1 SCG2 SCG3 SCG5 SCPEP1 SCYL1 SCYL2 SCYL3 SDCBP SDF2 SDF2L1 SDF4 SDHA SDHB SDR39U1 SEC11A SEC11C SEC13 SEC16A SEC22B SEC23A SEC23B SEC23IP SEC24A SEC24B SEC24C SEC24D SEC31A SEH1L SELENOH SELENOI SELENOO SELENOT SEPHS1 SEPSECS SERBP1 SERINC1 SERPINH1 SET SEZ6L2 SF1 SF3A1 SF3B1 SF3B2 SF3B4 SFPQ SFT2D3 SGSM1 SGTA SGTB SH3BP4 SH3GL1 SH3GL2 SH3GLB1 SH3GLB2 SH3PXD2B SHANK2 SHARPIN SIGMAR1 SIK2 SIK3 SIN3B SIPA1L2 SIRAL2 SIRT2 SIRT3 SKIC2 SKIC3 SKIC8 SKP1 SLC12A5 SLC12A9 SLC17A6 SLC25A11 SLC25A3 SLC25A5 SLC27A3 SLC27A4 SLC35B2 SLC3A2 SLC7A14 SLC9A6 SLFN5 SLX9 SMAP2 SMARCA4 SMARCC2 SMARCD3 SMC4 SMCO3 SMCR8 SMG1 SMG6 SMG8 SMG9 SMIM13 SMYD3 SMYD5 SNAP25 SNAP29 SNAP91 SNAPIN SNRNP200 SNRNP70 SNRPA1 SNRPB2 SNRPC SNRPG SNX18 SNX9 SPAG9 SPATS2L SPCS1 SPCS2 SPECC1L SPG11 SPG21 SPHK2 SPIRE1 SPNS1 SPOCK1 SPRYD7 SPTAN1 SPTBN1 SPTBN2 SRCIN1 SRGAP1 SRGAP2 SRGAP3 SRM SRP14 SRP19 SRP54 SRP68 SRP72 SRPK2 SRPRA SRPRB SRR SRRT SRSF2 SRSF3 SRSF9 SSB SSBP2 SSBP3 SSBP4 SSH2 SSR1 SSR4 ST13 STAM STAM2 STARD3NL STARD7 STAT1 STAT3 STAT5A STAT5B STAT6 STAU1 STAU2 STIM1 STIP1 STK11IP STK4 STMN2 STMN3 STMN4 STRAP STRIP1 STRN STRN3 STRN4 STUB1 STX12 STX16 STX5 STX7 STX8 STXBP3 SUCLA2 SUGP2 SUGT1 SULT4A1 SUPT5H SUPT6H SUPV3L1 SURF4 SYMPK SYN1 SYN2 SYN3 SYNCRIP SYNE1 SYNGAP1 SYNGR1 SYNJ1 SYNJ2BP SYNM SYNRG SYT1 SYT5 SZT2 TAB2 TAF15 TAF9B TAMM41 TANC2 TANGO6 TAOK1 TAOK2 TARDBP TARS1 TARS2 TBC1D10B TBC1D15 TBC1D17 TBC1D19 TBC1D2B TBC1D5 TBC1D8 TBC1D9 TBC1D9B TBCA TBCB TBCD TBCK TBK1 TCAF1 TCEAL1 TCF25 TECPR1 TECPR2 TECR TELO2 TENM2 TENM3 TENM4 TFG TFRC TGFBI TGFBRAP1 THADA THBS1 THBS2 THBS3 THEM4 THG1L THUMPD1 TIA1 TIAL1 TIMM44 TIMP1 TIMP2 TIPRL TJP1 TK2 TLE1 TLE3 TLE5 TLN1 TLN2 TM7SF2 TM9SF2 TM9SF3 TM9SF4 TMA16 TMCO1 TMED10 TMED2 TMED3 TMED4 TMED7 TMED9 TMEM109 TMEM163 TMEM205 TMEM33 TMEM35A TMEM43 TMOD2 TMX1 TMX2 TMX4 TNIK TNPO2 TNRC6B TNRC6C TOLLIP TOM1 TOMM70 TOR1A TOR2A TP53BP1 TP53I11 TP53I3 TP53RK TPGS1 TPM3 TPM4 TPP2 TPRG1L TRAPPC1 TRAPPC10 TRAPPC11 TRAPPC12 TRAPPC2 TRAPPC2L TRAPPC3 TRAPPC4 TRAPPC5 TRAPPC6B TRAPPC9 TRIM2 TRIM28 TRIM3 TRIM32 TRIM36 TRIM46 TRIM67 TRIM9 TRIOBP TRIP12 TRMT10C TRPC4AP TRRAP TSC1 TSC2 TSC22D2 TSG101 TSLIG3B TSN TSNAX TSR1 TTC1 TTC19 TTC21B TTC27 TTC28 TTC5 TTC7B TTC9C TTI1 TTYH3 TUBAL3 TUBB4B TUBG1 TUBGCP2 TUBGCP3 TUBGCP4 TUBGCP6 TUT1 TXN TXNDC5 TXNDC9 TYK2 U2AF1 U2AF2 U2SURP UAP1 UBA3 UBAC1 UBAP2 UBAP2L UBASH3B UBE2I UBE2N UBE2O UBE3A UBE3C UBE4A UBE4B UBL4A UBL7 UBQLN1 UBQLN2 UBQLN4 UBR1 UBR2 UBR3 UBR4 UBR5 UCHL5 UCK2 UFD1 UFL1 UGDH UGGT1 UGGT2 UGP2 UNC119B UNC13A UNC45A UNK UPF1 UQCRC1 UQCRC2 URB1 URGCP USO1 USP12 USP13 USP15 USP24 USP32 USP34 USP35 USP4 USP40 USP47 USP48 USP7 USP9Y UTRN UVRAG VAC14 VAMP1 VAMP4 VAMP7 VAPA VAPB VARS1 VARS2 VAT1L VBP1 VCL VCPIP1 VCPKMT VDAC1 VDAC2 VDAC3 VGF VKORC1L1 VPS11 VPS13A VPS13B VPS13C VPS13D VPS16 VPS18 VPS26A VPS26B VPS28 VPS29 VPS33A VPS33B VPS35 VPS35L VPS37A VPS37B VPS37C VPS39 VPS41 VPS4A VPS50 VPS51 VPS52 VPS53 VPS8 VSNL1 VTI1A VTI1B VWA5A VWA8 WASF1 WASF2 WASHC4 WASHC5 WBP2 WDFY1 WDFY3 WDR11 WDR13 WDR17 WDR19 WDR20 WDR3 WDR33 WDR35 WDR41 WDR45 WDR47 WDR48 WDR54 WDR59 WDR6 WDR7 WDR77 WDR81 WDR82 WDTC1 WRAP53 WRNIP1 XAB2 XPO4 XPO5 XPO6 XPO7 XPOT XRN1 XRN2 XXYLT1 YBEY YBX2 YIF1A YIF1B YIPF3 YIPF5 YIPF6 YKT6 YLPM1 YTHDC2 YTHDF1 YTHDF2 YTHDF3 YWHAB YWHAG YWHAH YWHAQ YWHAZ ZBED1 ZC2HC1A ZC3H4 ZC3H7B ZCCHC3 ZCCHC8 ZER1 ZFR ZFYVE1 ZFYVE16 ZFYVE26 ZFYVE9 ZMIZ1 ZMPSTE24 ZNF326 ZNF521 ZNF638 ZNFX1 ZNRD2 ZNRF1 ZSCAN18 ZSWIM8 ZYG11B ZZEF1
Column: 41467_2018_6486_MOESM5_ESM.xlsx-A-UniProt_annotations; 41467_2018_6486_MOESM4_ESM.xlsx-6_enriched_N_PD-UniProt_annotations
Caption: Unbiased pathway enrichment investigations using Reactome (Fig. 4c, Supplementary Fig. 8a and Supplementary Data **3**)  Supplementary Data 3

Genes (703): ABI1 ABRAXAS2 ACAD8 ACAT2 ACHE ACOT7 ACOX1 ACP1 ACTN3 ACTR1A ACTR2 ACTR3 ADAM11 ADD1 ADD3 ADSL AGAP1 AGAP3 AGO1 AGO2 AGPAT3 AHCYL1 AHCYL2 AK1 AKR7A2 ALAD ALDH16A1 ALDH1B1 ALDH2 ALDH5A1 ALDH7A1 ALDH9A1 ALDOA ALDOC AMPD2 ANK2 ANXA5 ANXA7 AP1B1 AP1M1 AP2A1 AP2M1 APEH APLP1 APOC3 APOD APP AQR ARF1 ARF3 ARFIP2 ARG2 ARHGDIA ARPC1A ARPC2 ARPC3 ARPC4 ARPC5 ARPC5L ARSA ARSG ASAH1 ASL ASPM ASRGL1 ATCAY ATG7 ATP10B ATP1A1 ATP1A3 ATP1B1 ATP6V0A1 ATP6V0D1 ATP6V1A ATP6V1B2 ATP6V1C1 ATP6V1D ATP6V1E1 ATP6V1G2 ATP6V1H BABAM1 BABAM2 BASP1 BAX BCAM BCAT1 BCL2L13 BLOC1S1 BPIFB1 BSG C6orf58 CA2 CA6 CAB39 CACNA2D1 CACNA2D2 CADM1 CADM2 CADM3 CALML3 CALML5 CALR CAMKK2 CAND1 CAPN1 CAPZA1 CAPZA2 CAPZB CARS1 CASP14 CAT CCNY CCT6A CCT7 CD200 CD47 CD63 CDC37 CDC42 CENPE CFL1 CHCHD4 CHGB CHKB CHMP6 CHN2 CKB CLASP2 CLPP CLTC CNDP2 CNRIP1 CNTN6 CNTNAP2 COL3A1 COPG1 COPS2 COPS3 COPS4 COPS5 COPS6 COPS7A COPS7B COPS8 CPE CPNE1 CPNE3 CPPED1 CPVL CREG1 CRIP2 CRMP1 CRNKL1 CRNN CS CST2 CST3 CST5 CSTA CSTB CSTF1 CSTF3 CTBP1 CTBP2 CTNNB1 CTNNBL1 CTSB CTSC CTSD CTSZ CUL1 CUL3 CUTA CUTC CXADR D2HGDH DBF4B DCTN2 DCTN3 DCTN4 DCTN5 DCTPP1 DCXR DDC DECR1 DENR DERA DHCR24 DHPS DHRS11 DIABLO DLAT DLD DLGAP4 DLST DNAH1 DNAJB14 DNAJC10 DNAJC5 DPP10 DPP6 DPP7 DPYSL2 DPYSL3 DPYSL4 DPYSL5 DSC1 DSG1 DSP ECH1 ECHDC1 ECHS1 EDIL3 EEF1B2 EHD1 EIF2B3 EIF3H EIF6 ELOA2 ENO1 ENO2 ENO3 EPDR1 EPHA5 EPHB1 EPHB2 EPHX1 ERI3 ERP29 ERP44 ETF1 FARSA FDPS FH FIS1 FLNA FN1 FN3KRP FNTA FNTB FRMPD4 FSCN1 FUCA1 FUCA2 G6PD GAA GABARAPL2 GALC GALNS GAN GANAB GAP43 GAPDH GATD1 GBA1 GBA2 GCSH GDAP1 GDI1 GDI2 GET3 GGH GGPS1 GLOD4 GLTP GLUD1 GMDS GMPPB GNAI1 GNAO1 GNB1 GNB2 GNB4 GNPDA2 GNS GPM6A GPM6B GPNMB GPX4 GRB2 GRSF1 GSTA4 GSTP1 GUSB GYG1 H1-0 H1-3 H1-5 HADHA HAGH HARS2 HDHD2 HEXA HIKESHI HMGCLL1 HMGCS1 HNRNPLL HPCAL4 HPRT1 HSD17B4 HSPA4 HSPA9 HSPBP1 HSPD1 HSPH1 HTRA2 IDH1 IDI1 IDS IFNB1 IGL IGSF1 IGSF3 INA IPO13 IPO5 IPO9 IQGAP2 IRAG2 IRGQ ISLR2 IST1 ISYNA1 ITGA3 ITM2A ITPA IVD IVNS1ABP JCHAIN JMJD7 KCTD12 KHK KIAA0825 KIF18B KLK1 KPNA3 KRT1 KRT18 KRT19 KRT2 KRT9 L1CAM LAMP2 LCMT1 LDHA LDHB LETM1 LGALS3 LGALS3BP LGI1 LGI2 LINGO1 LMNA LMNB1 LMNB2 LPCAT1 LPIN3 LPL LRTM3 LSAMP LSS LYPLA1 MAN2B1 MAN2B2 MAN2C1 MARCKS MARCKSL1 MAT2A MAT2B MBLAC2 MCCC2 MDH1 MDH2 MDN1 MFGE8 MIF MINDY3 MOB1B MPPED2 MPST MPZL1 MRPS16 MRPS17 MRPS6 MTA1 MTAP MTREX MYBBP1A MYH10 MYH8 MYL6 MYPN NADK2 NAE1 NAGA NAGLU NAPA NAPB NARS1 NARS2 NCALD NCAM1 NCAM2 NCKAP1 NCSTN NDRG2 NDRG3 NDUFA5 NDUFA8 NDUFS3 NEFL NEFM NELL2 NES NFASC NHLRC3 NIPSNAP1 NIPSNAP2 NIT1 NLN NME2 NNMT NOP56 NOP58 NPEPPS NQO2 NRAS NRP1 NT5C2 NT5DC3 NTM NUDT1 NUDT14 NUDT16 NUDT5 NUP155 NUP188 NUP205 NUP54 NUP58 NUP62 NUP85 NUP93 NUTF2 OSGEP P4HB PABPC1 PABPC4 PAFAH1B2 PAFAH1B3 PAICS PAIP1 PAK1 PAK2 PARK7 PATJ PCBD1 PCCA PCCB PCDH7 PCMT1 PCYOX1 PCYOX1L PCYT2 PDCD6 PDIA6 PDXP PEBP1 PEF1 PEPD PFDN1 PFDN2 PFDN5 PFN1 PGAM1 PGAM5 PGD PGM1 PGM2L1 PGRMC2 PHGDH PICALM PIGR PIP PITHD1 PITPNB PKM PKP1 PLBD1 PLBD2 PLCH1 PLIN3 PLOD3 PLXND1 POGLUT3 POLR2A POLR2E POLR2H PPA1 PPA2 PPCDC PPIA PPP1R7 PPP2R1B PPP2R5E PPP3CA PPP3CB PPP3CC PPP3R1 PPP4C PPP5C PPT2 PRCP PRDX1 PRDX2 PRDX3 PRDX4 PRG4 PRPS1 PRPSAP2 PRRC1 PRRT2 PSAP PSMA3 PSMA7 PSMB1 PSMB2 PSMB3 PSMB4 PSMB5 PSMB6 PSMD8 PSME1 PSME2 PSME4 PTDSS2 PTGES2 PTGFRN PTK7 PTS PTX3 PUF60 PURA PYCR1 PYCR3 QPRT QTRT2 RAB14 RAB2B RAB5C RAC1 RAC3 RALA RAN RAP1B RAP1GDS1 REEP5 RHOA RHOB RIMBP2 RNF207 RNH1 RO60 RPL10A RPL12 RPL14 RPL31 RPL5 RPLP0 RPLP1 RPS15A RPS20 RPS25 RPS6 RPSA RTN1 RTN3 RTN4 S100A7 S100A8 SBDS SBSN SCAMP5 SCG5 SCRN1 SCYL2 SDHA SEPHS1 SERPINB3 SERPINB8 SF3B1 SF3B3 SF3B4 SGSH SGTB SHFL SIK3 SKP1 SLC25A11 SLC25A3 SLC25A5 SLC2A3 SLC39A7 SLC3A2 SLC8A1 SMARCA1 SMG1 SMG8 SMS SNAP25 SNAP91 SNU13 SNX2 SPRR3 SPTAN1 SPTB SPTBN1 SRI SRM SRP14 SRP19 SSBP1 STIP1 STMN3 STOML2 STS STX12 STX1B STXBP1 SUN2 SYNGR1 SYNJ1 SYNJ2BP SYNPO2 SYPL1 TARS1 TBC1D24 TCP1 TENM1 TENM2 TENM4 TGM1 THADA THEM4 TIMM8A TIPRL TKT TM9SF2 TM9SF3 TMED3 TMEM106B TMEM33 TMF1 TOMM70 TOP2B TPBG TPI1 TPPP3 TPRG1L TRAPPC3 TRAPPC6B TSN TSNAX TTC1 TUBA1A TUBB3 TUBB8 TUBG1 TUBGCP3 TUT1 TXN TXNDC5 UBA3 UBE2K UBE2L3 UBE2M UBE2N UBE2V2 UBE2Z UFL1 UGGT1 UGP2 ULK4 UQCC1 UQCRC1 USP34 VAT1L VBP1 VCL VIM WASF1 WASHC4 WDR77 WDR81 XPNPEP1 XPO4 YKT6 YWHAB YWHAQ YWHAZ ZG16B ZNF703 ZNF799
Column: 41467_2018_6486_MOESM5_ESM.xlsx-B-UniProt_annotations
Caption: Unbiased pathway enrichment investigations using Reactome (Fig. 4c, Supplementary Fig. 8a and Supplementary Data **3**)  Supplementary Data 3

Paper: PMC6195591 (part 1 of 2)
